Paper: PMC9633436
Source: Rummagene, which extracts columns of genes from supplementary tables. Genes are given as human symbols even where the study used another organism, and not in the table's order.

Column: v1.xml-Table_1-Gene
Genes (10): KRAS, KEAP1, STK11, MYC, TERT, TP53, EGFR, FOXA1, MDM2, RB1
